Paper: PMC2034384 (part 2 of 2)
Source: Rummagene, which extracts columns of genes from supplementary tables. Genes are given as human symbols even where the study used another organism, and not in the table's order.

Column: 1476-4598-6-57-S1.xls-TableS2-Unnamed_12
Genes (1435): AAK1, ABCA1, ABCD1, ABCG2, ABHD12, ABHD2, ABO, ABTB3, ACACA, ACCS, ACKR3, ACOX1, ACOX2, ACSL3, ACSL4, ACTR2, ACTRT3, ACVR1B, ACVR2B, ADAMTS8, ADAMTSL4, ADCYAP1R1, ADD2, ADGRA2, ADI1, ADM, ADRA2A, AFF3, AFTPH, AGAP4, AGFG1, AGO1, AGRN, AHCTF1, AHCYL1, AHSP, AK3, AKAP1, AKAP10, AKAP13, AKAP8L, AKTIP, ALDH1B1, ALG13, ALG6, ALMS1, ALS2, AMER1, AMER2, AMOTL2, ANGEL2, ANKDD1A, ANKRD10, ANKRD11, ANKRD6, ANOS1, ANP32A, ANTXR1, ANXA11, AOX1, AP1AR, AP1S2, AP3B1, AP3D1, APOBEC3F, AQP11, ARAP3, ARFIP1, ARG2, ARHGAP18, ARHGAP23, ARHGAP29, ARHGEF5, ARHGEF6, ARID1B, ARID2, ARID4A, ARID5A, ARL4C, ARMC8, ARNT, ARV1, ASAP2, ASAP3, ASB8, ASL, ASNS, ASPM, ASRGL1, ASXL2, ATF2, ATL1, ATL2, ATOH8, ATOSA, ATOSB, ATP5F1E, ATP5PF, ATP6V0A4, ATP6V0E2, ATRX, ATXN2, AURKB, AXIN2, AZIN1, B3GALT5, B3GAT1, B3GAT3, B3GNT5, B3GNT7, BAALC, BACH1, BACH2, BAD, BAG4, BAMBI, BBS4, BBX, BCAT1, BCKDHB, BCL2L14, BCL6, BCLAF1, BCOR, BDH1, BEND3, BEND7, BFAR, BICRAL, BIN1, BLNK, BLTP2, BLVRA, BMF, BOK, BPTF, BRD9, BRI3, BRI3BP, BTG2, BUB1, BUB3, BUD13, C14orf132, C18orf54, C1GALT1, C1orf115, C1orf174, C1orf52, C1orf94, C21orf91, C6orf120, C6orf141, CA11, CA12, CA2, CACNA2D1, CACNA2D3, CADM3, CADPS, CALD1, CALML4, CAMK2N1, CAMK2N2, CAPN2, CAPN6, CAPNS2, CARD10, CARM1, CARNMT1, CASD1, CASP8, CAVIN3, CBLN1, CCDC136, CCDC18, CCDC186, CCDC6, CCDC85B, CCDC90B, CCDC92, CCKBR, CCND1, CCND2, CCND3, CCNDBP1, CCNE2, CCNG2, CD200, CD44, CD58, CD9, CDC14B, CDC42, CDC42BPA, CDC42EP3, CDC42SE2, CDH3, CDK17, CDK18, CDK2, CDK9, CDKN1B, CDS2, CDX2, CEBPZ, CENPA, CENPL, CEP19, CEP41, CEP70, CERKL, CFAP95, CFTR, CGN, CHD3, CHD4, CHD7, CHD9, CHEK2, CHML, CHN2, CHRM3, CHRNA5, CHST4, CHST6, CIAO1, CIART, CITED2, CKB, CKLF, CLCN5, CLDN10, CLDN2, CLDN23, CLDN6, CLDN7, CLEC4D, CLIC4, CLIP1, CLK1, CLN8, CNIH3, CNKSR2, CNMD, CNR1, CNTN2, CNTNAP1, CNTNAP2, CNTRL, COCH, COL16A1, COL21A1, COL22A1, COL27A1, COL4A1, COL6A1, COL6A2, COL6A3, COL9A3, COMMD3, CORO2A, CORO6, COTL1, CPAP, CPEB4, CPLX2, CPM, CPT1A, CRABP2, CREB3L1, CREB5, CRIPTO, CRKL, CRLF1, CRLS1, CSMD2, CSNK1G1, CSNK1G3, CSPG5, CSRNP1, CSRP1, CTDSPL, CTH, CTHRC1, CTSV, CUL3, CUX1, CXCL14, CYBRD1, CYCS, CYP1A1, CYP1B1, CYP26A1, CYP26B1, CYRIA, DAAM1, DAB1, DACT1, DACT3, DAPK1, DBNDD1, DBT, DCAF17, DCAF6, DCAF7, DCBLD1, DCBLD2, DCPS, DCTD, DCX, DDIT3, DDR1, DDX17, DDX25, DDX3X, DDX3Y, DENND4C, DEPTOR, DHRS3, DHX32, DHX9, DIAPH2, DIDO1, DIRAS3, DLC1, DLG1, DLGAP1, DLK1, DLX2, DLX5, DMRT1, DNAJC18, DNAJC3, DNM1L, DNPH1, DOCK5, DOCK6, DOK5, DPP6, DPPA3, DPY19L2, DPYSL3, DRAXIN, DSC2, DSP, DSTYK, DTNA, DUSP10, DUSP4, DUSP5, DUSP9, DYNC1I1, EBF3, ECPAS, EFEMP1, EFNB2, EFS, EGFR, EHMT1, EIF2S3, EIF4A2, EIF4B, ELAC1, ELF4, ELK3, ELL2, ELOVL6, ELP4, EMILIN2, EMILIN3, EML4, EMP3, EMSY, ENC1, ENO3, ENPP1, ENTREP1, EOMES, EPAS1, EPB41, EPB41L2, EPB41L4B, EPCAM, EPHA1, EPHA2, EPHB3, EPHB6, ERBB2, ERBB3, ERCC4, ERI1, ERICH1, ERLIN1, ESCO1, ESYT3, ETFDH, ETS1, ETV5, ETV6, EVA1C, EXD2, EXT1, EXTL3, EZH2, EZR, F2RL2, FABP7, FADS1, FAM107B, FAM110B, FAM110D, FAM124A, FAM124B, FAM13A, FAM162B, FAM171B, FAM199X, FAM20C, FAM3A, FAM53B, FAM89A, FAR1, FAR2, FAT3, FAXC, FBXO25, FBXO36, FBXO41, FCF1, FEM1B, FEM1C, FERMT1, FERMT2, FEZ1, FGD4, FGD5, FGF2, FGFR1OP2, FHL2, FIGN, FKBP5, FLNB, FLRT2, FLT1, FMNL2, FNBP1L, FNDC5, FNIP1, FNTB, FOS, FOXA3, FOXD3, FOXK1, FOXN4, FOXO4, FOXO6, FOXP1, FOXP4, FRAT2, FRMD4A, FRS2, FUS, FUT1, FUT4, FXN, FXYD5, FXYD6, FZD10, G2E3, G3BP1, GABBR1, GABBR2, GABPA, GABRA5, GAD1, GALNT12, GALR2, GAPVD1, GAS1, GAS2L1, GATA3, GATB, GCNT2, GEM, GFPT2, GJC1, GKAP1, GLI2, GLIS2, GLS, GLT1D1, GMFB, GNA13, GNAO1, GNAS, GNB4, GNG2, GNG3, GOLGA8A, GPATCH11, GPC6, GPD2, GPM6B, GPR143, GPRC5A, GPSM2, GRB14, GREM2, GSDME, GSE1, GSTCD, GSTM4, GSTT1, GTF2I, GTSE1, GULP1, HABP4, HACL1, HAPLN4, HAS2, HAS3, HASPIN, HDAC9, HECA, HECTD1, HEG1, HELLS, HERC1, HERPUD2, HES1, HESX1, HHATL, HK2, HLA-DPB1, HMCN1, HMGCS1, HMOX1, HNF1B, HNRNPA1, HNRNPD, HNRNPH1, HNRNPU, HOMER3, HOXA1, HOXA2, HOXA5, HOXB13, HOXB5, HOXC4, HOXD3, HOXD4, HOXD9, HPCAL1, HPS3, HSD17B11, HSD17B6, HSP90B1, HSPA13, HSPA4, HTATSF1, HTR1D, HTRA1, HUNK, HYCC1, IAH1, ICA1L, ICE2, ICMT, ID2, IER5L, IFI16, IFITM1, IFT22, IGDCC4, IGF2BP1, IGFBP6, IL13RA1, IL17RB, IL17RD, IL4R, IL6ST, IMPACT, INA, INAVA, INCENP, INHBB, INIP, IQGAP2, IRF9, IRX2, ISG15, ISOC2, ISYNA1, ITCH, ITGA4, ITGA6, ITGB1BP2, ITGB8, ITIH5, ITPK1, ITPKB, ITPR2, IWS1, JADE1, JAG1, JAKMIP2, JAM3, JMJD1C, JPH1, JPT1, JUN, KANSL1, KAT2B, KAT7, KCNG1, KCNJ4, KCNN2, KCNN4, KCNQ4, KCNT2, KCTD12, KCTD20, KCTD9, KDELR2, KDM2B, KDR, KHDC4, KHDRBS1, KHNYN, KHSRP, KIAA1958, KIF1A, KIF21B, KIF26B, KIF3A, KIFAP3, KIZ, KLF13, KLF4, KLF8, KLHDC7A, KLHL18, KLHL24, KLHL29, KLHL4, KLHL7, KLHL9, KLK13, KMT2A, KMT2C, KMT2E, KMT5A, KNL1, KRTAP4-7, KRTCAP3, KYAT1, L1CAM, L1TD1, LAMB1, LAMC2, LARGE2, LARP1B, LARS1, LCA5, LCTL, LDAF1, LEF1, LEMD1, LETMD1, LFNG, LGALS3, LGALS8, LHFPL4, LHX6, LIG3, LIMD1, LIMS1, LIN7B, LIPG, LIPT1, LMBR1, LMCD1, LMO3, LNX1, LPAR3, LPAR4, LPIN1, LPP, LRAT, LRATD2, LRMDA, LRRC20, LRRC34, LRRC4, LRRC58, LRRC8A, LRRK1, LRRN1, LSM12, LTBP1, LTBP3, LYN, LYPD1, LYRM7, M6PR, MAF, MAGI2, MAL2, MAML2, MAML3, MAP1B, MAP3K5, MAP3K8, MAPKAPK2, MAPRE2, MARK1, MARVELD2, MARVELD3, MATR3, MBD2, MBNL1, MCCC2, MCOLN3, MCTP1, MDK, MECOM, MED13L, MED18, MEIS1, MEIS2, MERTK, METRN, METTL1, METTL16, METTL8, MEX3B, MGAT4A, MGST1, MID1, MIDEAS, MIER3, MKRN2, MME, MMP15, MMRN2, MN1, MOB1A, MPHOSPH9, MPP2, MPRIP, MRAP2, MREG, MRPS6, MRS2, MSX2, MTAP, MTARC2, MTDH, MTSS1, MTX3, MXI1, MYC, MYCT1, MYD88, MYH10, MYH3, MYH7, MYLIP, MYO5B, MYO5C, MYO6, MYOF, MYOM2, NAALAD2, NAB1, NAIP, NANOS1, NASP, NAV2, NBEAL1, NBN, NBPF14, NCAM1, NCAM2, NCOA2, NCOA3, NCS1, NDRG2, NEFH, NEK6, NES, NEURL2, NFIA, NFYA, NHS, NID1, NIPAL3, NIPBL, NKX3-2, NLGN4X, NME1, NMI, NMU, NODAL, NOTCH2, NPPB, NPTN, NPTX2, NR1D2, NR2C1, NR2F6, NR3C1, NR5A2, NR6A1, NRIP1, NRP1, NRP2, NUAK1, NUDT21, NUDT4, NUP107, NUP133, NUP43, NUP58, NXT2, OAZ2, OBSL1, OGFOD1, OLFM1, ONECUT1, OPRK1, OSTM1, P2RX4, PAFAH1B1, PAFAH2, PAICS, PALLD, PALM2AKAP2, PALS1, PANK3, PANX1, PARP8, PAXBP1, PBX1, PCBP2, PCDH17, PCDH19, PCDHAC2, PCED1B, PCM1, PCMTD1, PCNX2, PDE10A, PDE4B, PDE4DIP, PDGFA, PDGFB, PDGFRA, PDK1, PDLIM1, PDLIM2, PDLIM4, PDZD2, PDZD4, PEAR1, PEG10, PELI1, PEX13, PFKFB2, PGAM5, PGAP1, PGGT1B, PGPEP1, PGRMC2, PHACTR2, PHC1, PHF3, PHGDH, PHKB, PHLDA1, PHLDA2, PHLDB2, PHYHD1, PIAS1, PIAS2, PIERCE2, PIK3C2A, PIK3C2B, PIK3CB, PIM2, PITPNC1, PKIG, PKP2, PKP4, PLAG1, PLAGL1, PLAUR, PLCG2, PLD3, PLEKHA5, PLEKHA6, PLEKHB1, PLIN2, PLK4, PLLP, PLP1, PLP2, PLPP3, PLPP4, PLPP5, PLS1, PLXDC2, PLXNA1, PLXNA2, PMAIP1, PMEPA1, PNKP, PNMA6A, PNN, POC1B, POLK, POLR3G, POU3F1, PPAN, PPFIBP1, PPFIBP2, PPIA, PPM1D, PPM1H, PPP1R13B, PPP1R15A, PPP1R1A, PPP2R1B, PPP2R3A, PPP3CA, PPP6R3, PRAC2, PRDM14, PREX1, PREX2, PRICKLE1, PRIMA1, PRKAB2, PRKCH, PRODH, PROK2, PROM1, PRR5, PRRC1, PRRC2C, PRSS1, PRSS23, PRSS8, PRTG, PRXL2A, PSD3, PSPC1, PTBP2, PTBP3, PTGR3, PTPN14, PTPRF, PTPRG, PTPRS, PTPRU, PTPRZ1, PURA, PURG, PYCARD, PYCR2, QSER1, RAB12, RAB14, RAB15, RAB18, RAB38, RAB3B, RAB3GAP2, RABGAP1L, RAD50, RAD51D, RAD54B, RAPGEF5, RAPH1, RARA, RARB, RARG, RASA3, RASD1, RASL11B, RASL12, RASSF8, RBAK, RBL1, RBM20, RBM25, RBM26, RBM39, RBMS1, RBP1, RBPJ, RCAN1, RCAN3, REC8, REL, REPIN1, RERE, RESF1, RET, RFESD, RFLNB, RFTN1, RFX3, RFX7, RGMB, RGPD2, RGS3, RHBDD2, RHBDF1, RHBDF2, RHPN2, RIC8B, RIMKLB, RIN2, RIOK3, RIPOR3, RNASET2, RND1, RNF125, RNF152, RNF207, RNF24, RNGTT, ROR1, RPL10, RPL37A, RPP25, RPRD1A, RPRM, RPS24, RPS27L, RPS6, RPUSD4, RRAS2, RSBN1, RSRP1, RTKN, RTL5, RTN3, RTN4, RTN4R, RUFY2, RUNX1T1, RYR2, SALL4, SAMD4A, SAMHD1, SATB1, SCAMP1, SCFD2, SCLY, SCML1, SCN4B, SDE2, SDHAF4, SEC22C, SEC24D, SEH1L, SELENOM, SEMA3A, SEMA4D, SEMA5A, SEMA5B, SEMA6A, SEMA6D, SEPHS1, SERF1A, SERINC5, SERPINB9, SERPIND1, SERPINE1, SERTAD2, SERTAD4, SESN1, SET, SETD2, SF1, SFRP2, SGCB, SGCE, SH3BGRL2, SH3BP4, SH3PXD2A, SHANK2, SHC1, SHC3, SHD, SHISA2, SHROOM2, SIPA1, SIPA1L1, SIPA1L2, SIX6, SKAP2, SKIL, SKP2, SLC10A3, SLC11A2, SLC13A3, SLC15A2, SLC16A2, SLC16A5, SLC16A9, SLC1A1, SLC1A6, SLC22A23, SLC25A15, SLC25A29, SLC26A6, SLC29A1, SLC2A3, SLC35F6, SLC37A1, SLC39A14, SLC39A8, SLC39A9, SLC43A3, SLC44A1, SLC7A5, SLC7A7, SLX4IP, SMAD1, SMAD3, SMAD5, SMAD6, SMAD7, SMG7, SMIM43, SMPDL3B, SMYD2, SNAP23, SNAPC1, SNCAIP, SNTB2, SNX10, SNX13, SNX5, SNX9, SOCS2, SOCS3, SOD2, SORBS1, SORBS2, SOSTDC1, SOX11, SOX3, SOX4, SP8, SPATA13, SPATA2L, SPATS2L, SPCS3, SPEN, SPIN3, SPINT1, SPOP, SPPL2B, SPRED2, SPRY4, SPTAN1, SPTBN1, SRD5A3, SSBP1, SSBP3, SSPN, ST8SIA3, STK17A, STK32B, STK4, STON2, STOX2, STRA6, STRAP, STX10, STX16, STX7, STYX, SUCLG2, SULF1, SULT1A1, SULT1A2, SULT1A3, SUPT16H, SUSD3, SV2C, SYN2, SYNC, SYNE2, SYNJ1, SYT13, SYTL1, SYTL2, TACC2, TAF15, TAF3, TAF9, TAFA4, TAFA5, TAGLN3, TAL2, TAOK1, TARBP1, TASOR2, TBC1D1, TBC1D14, TBC1D16, TBC1D5, TBC1D8, TBL1X, TBL1XR1, TBX3, TCEAL3, TCEAL8, TCERG1L, TCF4, TCF7, TCF7L1, TEAD1, TEAD2, TEAD4, TEK, TENM4, TENT2, TENT5A, TENT5B, TERF1, TERF2IP, TESMIN, TFAP2A, TFE3, TFPI, TFRC, TGFA, TGOLN2, THAP9, THBS1, THEM5, THEMIS2, THSD4, THSD7A, THUMPD3, THY1, TIAM1, TIGD1, TIGD2, TIMP3, TIPIN, TJP2, TLCD3A, TLCD4, TLE1, TLK1, TLL2, TM7SF3, TMEM107, TMEM131L, TMEM132B, TMEM132E, TMEM135, TMEM158, TMEM163, TMEM168, TMEM200A, TMEM254, TMEM266, TMEM38B, TMEM41B, TMEM50A, TMEM59L, TMEM63A, TMEM74, TMOD3, TMPRSS2, TMTC4, TNC, TNFAIP8, TNFRSF25, TNFRSF8, TNFSF15, TNKS, TNRC6A, TNS3, TOB1, TOLLIP, TOMM22, TOP1, TOX, TOX2, TOX3, TP53, TP53BP1, TPM4, TPP2, TPRA1, TPTE, TRA2B, TRAK1, TRAM2, TRH, TRIB2, TRIM14, TRIO, TRIP12, TRPM3, TRPM7, TRPS1, TSHZ1, TSHZ3, TSPAN12, TSPAN18, TSPAN5, TSPYL2, TSR1, TTC13, TTC39C, TUBA4A, TUBD1, TUFT1, TXLNG, TXNDC15, TYRO3, U2AF1, UBA6, UBE2B, UBE2H, UBE2W, UBXN8, UFM1, UGCG, UGGT2, UHMK1, UNC5D, UNKL, URGCP, USF3, USP25, USP30, USP42, USP46, USP47, UTP3, VAPB, VASN, VASP, VAT1, VAX2, VENTX, VEPH1, VIM, VMP1, VPS37B, VSNL1, VTI1A, WBP1L, WDFY1, WDR44, WDR86, WFIKKN1, WIPF1, WNK1, WNT3, WNT5A, WNT5B, XKR6, XPO7, XXYLT1, YAF2, YKT6, YME1L1, YTHDC1, YY1AP1, ZBTB20, ZBTB24, ZBTB3, ZC3H11A, ZC3H12C, ZCCHC10, ZCCHC7, ZCRB1, ZDHHC17, ZEB2, ZFAND3, ZFHX3, ZFP64, ZFP69B, ZFP91, ZFR, ZHX1, ZHX2, ZIC2, ZMIZ1, ZNF101, ZNF117, ZNF239, ZNF26, ZNF281, ZNF3, ZNF367, ZNF395, ZNF398, ZNF436, ZNF44, ZNF483, ZNF488, ZNF493, ZNF503, ZNF507, ZNF560, ZNF562, ZNF597, ZNF607, ZNF614, ZNF618, ZNF638, ZNF655, ZNF660, ZNF669, ZNF678, ZNF703, ZNF75D, ZNF785, ZSCAN10, ZSCAN2, ZSCAN9

Column: 1476-4598-6-57-S1.xls-TableS3-Unnamed_12
Genes (889): AAK1, ABCA1, ABCD1, ABCG2, ABTB3, ACKR1, ACKR3, ACOX1, ACSL3, ACSL4, ACTRT3, ACVR2B, ADA, ADAMTSL4, ADCY3, ADGRA2, ADM, AFF3, AGL, AHSP, AIFM2, AKNA, ALS2, AMER2, AMOTL1, AMOTL2, ANKDD1A, ANKRD16, ANKRD6, ANOS1, ANXA11, ANXA6, AOX1, AP1S2, APBA2, APOBEC3F, AQP11, ARHGAP23, ARHGAP26, ARHGAP29, ARHGEF5, ARID5A, ARV1, ASNS, ASRGL1, ATOH8, ATOSA, ATOSB, ATP1B1, ATP5F1E, ATP6V0A4, AXIN2, B3GALT5, B3GAT1, B3GNT2, B3GNT5, BAALC, BACH2, BAMBI, BCL2L14, BCL6, BCOR, BEND3, BEND7, BLNK, BLVRA, BMF, BOK, BRI3, BTG2, C14orf132, C1orf94, C6orf141, CA11, CA2, CACNA2D3, CADM3, CALB1, CALD1, CAPN15, CARD10, CAVIN3, CBX3, CBX4, CBX7, CCDC136, CCDC85B, CCKBR, CCND3, CCNDBP1, CCNE2, CD200, CD44, CDADC1, CDC14B, CDC42EP3, CDH9, CDK17, CDK18, CDK6, CDKN1B, CDS1, CDX2, CENPL, CEP70, CERKL, CFTR, CGN, CHD3, CHN2, CHRNA5, CHST4, CHST6, CIRBP, CKMT1A, CLDN10, CLDN2, CLDN23, CLDN6, CLDN7, CLEC4D, CLIP1, CLIP2, CLK1, CNR1, CNTN2, CNTNAP2, COCH, COL22A1, COL27A1, COL4A1, COL6A1, COL6A2, COL9A3, CORO2A, CORO6, COTL1, CPEB4, CPLX2, CPM, CPT1A, CRABP2, CREB3L1, CRIPTO, CRLF1, CSMD2, CSRNP1, CTBP2, CTH, CTHRC1, CTSV, CXCL14, CYCS, CYP1A1, CYP1B1, CYP26A1, CYP26B1, DAB1, DACH1, DACT1, DACT3, DBNDD1, DCAF1, DCLK1, DCPS, DCX, DDX25, DDX31, DEPTOR, DHRS3, DHX32, DIDO1, DIRAS3, DLC1, DLGAP1, DLX2, DLX5, DMRT1, DNAJB5, DNM1L, DOCK5, DOCK6, DPP6, DPPA3, DPYSL3, DRAXIN, DSP, DUSP10, DUSP5, DUSP9, DYNC1I1, DZIP1L, EBF3, EFS, EGFR, EIF3B, EIF4A1, EIF4A2, EIF4B, ELF4, ELFN2, ELOVL6, EME2, EMILIN2, ENC1, ENO3, ENPP1, ENPP2, ENTREP1, EOMES, EPB41, EPB41L2, EPB41L4B, EPCAM, EPHA1, EPHA2, EPHB3, ERBB2, ERBB3, ERCC4, ERI1, ESYT3, ETS1, ETV6, EVA1C, FABP7, FAM107B, FAM110B, FAM110D, FAM124A, FAM124B, FAM13A, FAM20C, FAM3A, FAM89A, FANCA, FASN, FAXC, FBLIM1, FBLN1, FBN3, FEZ1, FGD4, FGD5, FGF2, FHL2, FJX1, FKBP5, FLNB, FLNC, FLRT2, FNBP1, FNDC5, FOS, FOXA3, FOXD3, FOXN4, FOXO4, FOXO6, FOXP1, FOXP4, FRAT2, FUT1, FXYD6, FZD10, FZD7, GABBR1, GAD1, GALNT12, GALNT14, GALNT2, GALR2, GAS2L1, GATA3, GCNT2, GFPT2, GHR, GLI2, GLRB, GLT1D1, GNAO1, GNG2, GNG3, GOLGA1, GOLGA7, GOLGA8A, GPC6, GPM6B, GPRC5A, GRB14, GREB1L, GREM2, GRTP1, GSDME, GSE1, GULP1, HABP4, HAPLN4, HAS2, HAS3, HDAC9, HECA, HEG1, HES1, HESX1, HK2, HLA-DPB1, HMCN1, HMOX1, HNF1B, HNRNPA1, HNRNPD, HNRNPU, HOMER3, HOXA1, HOXA2, HOXA5, HOXB1, HOXB13, HOXB5, HOXC4, HOXD3, HOXD4, HOXD9, HPCAL1, HSD17B11, HSD17B6, HSP90B1, HSPA13, HSPB8, HTR1D, HTRA1, HUNK, ICA1L, ICMT, ID2, IER5L, IFI16, IFITM1, IFT22, IGDCC4, IGFBP6, IGSF9, IL4R, IL6ST, INA, INAVA, ING5, INHBB, IQGAP2, IRX2, ISYNA1, ITGA4, ITGB2, ITGB7, ITGB8, ITIH5, ITPK1, ITPR2, JADE1, JADE3, JAKMIP2, JPH1, KAT2B, KAT7, KCNE3, KCNG1, KCNJ4, KCNN2, KCNN4, KCNQ2, KCNQ4, KCTD20, KDELR2, KDM2B, KDM4A, KDR, KHNYN, KIF1A, KIF21B, KIF26B, KIFAP3, KIZ, KLF13, KLF4, KLF7, KLHDC7A, KLHL24, KLHL29, KLHL4, KLHL7, KLK13, KMT2A, KMT5A, L1CAM, L1TD1, LAMB1, LAMC2, LARP1B, LCA5, LDLRAD4, LEMD1, LETMD1, LFNG, LGR4, LHFPL4, LIMK2, LIN7B, LMCD1, LMO3, LNX1, LPIN1, LPP, LRAT, LRATD2, LRMDA, LRP8, LRRC34, LRRC4, LRRC8A, LRRK1, LRRN1, LRRN2, LTBP3, LYPD1, M6PR, MACF1, MAGI2, MAML2, MAP3K5, MAP3K8, MAPKAPK2, MARVELD2, MARVELD3, MATR3, MCHR1, MDK, MECOM, MED13L, MEGF10, MEIS1, MEIS2, MERTK, METRN, METTL8, MGST2, MICAL1, MID1, MID1IP1, MIDEAS, MINDY2, MMP15, MMRN2, MPC2, MPP2, MRAP2, MRAS, MRPS6, MRS2, MSX2, MTAP, MTCL1, MTSS1, MYCT1, MYD88, MYLIP, MYO5B, MYO5C, MYOM2, MYRFL, NAALAD2, NANOS1, NASP, NAV1, NBPF14, NCAM1, NDRG2, NEFH, NEURL2, NEURL3, NFIA, NHS, NIBAN2, NID1, NIP7, NKX3-2, NLGN4X, NMU, NODAL, NOTCH2, NPHP4, NPPB, NR2C1, NR2F6, NR3C1, NR6A1, NRIP1, NRP1, NRP2, NUAK1, NUDT4, NUP107, OAZ2, OGG1, OLFM1, OLIG1, PALM2AKAP2, PANX1, PARP8, PAXBP1, PBX1, PCBP2, PCDH11X, PCDH11Y, PCDH17, PCDH19, PCDHAC2, PCED1B, PCNX2, PDE10A, PDE4DIP, PDGFB, PDGFRA, PDGFRB, PDK1, PDLIM1, PDLIM2, PDZD2, PDZD4, PEAR1, PEG10, PEX5L, PGPEP1, PHACTR2, PHC1, PHKA1, PHLDA2, PHYHD1, PIERCE2, PIK3C2B, PIM2, PIP4P2, PITPNC1, PKIG, PKP2, PLAG1, PLAGL1, PLCG2, PLEKHA2, PLEKHA5, PLEKHA6, PLEKHB1, PLIN2, PLP1, PLP2, PLPP3, PLPP4, PLPP6, PLXDC2, PLXNA1, PLXNA2, PMAIP1, PNPLA3, POLE, POLR3G, POU2F1, POU3F1, PPAN, PPFIBP2, PPIA, PPM1D, PPP1R13B, PPP1R15A, PPP1R1A, PPP2R3A, PPP6R3, PPT2, PRAC2, PRDM14, PREX1, PREX2, PRICKLE1, PRIMA1, PRKCH, PRKG1, PROK2, PROM1, PROSER2, PRR5, PRRT3, PRSS1, PRSS23, PRTG, PRXL2A, PSTK, PTBP2, PTGR3, PTPRG, PTPRO, PTPRU, PTPRZ1, PURA, PYCARD, PYCR2, RAB11FIP1, RAB12, RAB15, RAB38, RAB3B, RAB3GAP2, RABGAP1L, RAP2C, RAPH1, RARA, RARB, RARG, RARRES2, RASA3, RASD1, RASGRP2, RASL11B, RASL12, RASSF8, RBM20, RBM25, RBM39, RBMS1, RBP1, RBPJ, RCAN3, REC8, REEP6, REPIN1, RESF1, RET, RFFL, RFLNB, RFX3, RGMB, RGS3, RHBDD2, RHBDF2, RHOT1, RHPN2, RIC8B, RIMKLB, RIMS3, RIN2, RIPOR3, RNASET2, RND1, RNF114, RNF152, ROR1, RPL10, RPL21, RPP25, RPP40, RPRM, RPS6, RPS6KA2, RTKN, RTL5, RTN4, RUFY2, RUNX1T1, RYR2, S100A10, SAMD4A, SAMHD1, SATB1, SCD, SCG2, SCML1, SEC24D, SEMA3A, SEMA4D, SEMA6D, SEPHS1, SERPINB9, SERPIND1, SERTAD2, SERTAD4, SETD4, SETD9, SF1, SFRP2, SGCE, SH3BGRL2, SH3BP4, SH3PXD2A, SHANK2, SHB, SHC1, SHC3, SHD, SHISA2, SHROOM2, SIPA1, SIPA1L1, SIPA1L2, SKAP2, SKIL, SLC10A3, SLC10A4, SLC13A3, SLC15A2, SLC16A2, SLC16A5, SLC16A9, SLC1A6, SLC22A23, SLC25A20, SLC25A29, SLC26A6, SLC29A1, SLC35F6, SLC37A1, SLC44A1, SLC7A5, SMAD6, SMAD7, SMIM43, SMPDL3B, SNAPC1, SNRPN, SNX10, SOCS2, SOCS3, SOX3, SP8, SPATA13, SPOP, SPP1, SPRED2, SPRY4, SPTAN1, SRD5A3, SSBP4, ST8SIA3, STK17A, STK36, STRA6, SULF1, SULT1A1, SULT1A2, SULT1A3, SURF6, SUSD3, SVIL, SYNE2, SYNJ1, SYT13, SYTL2, TACC2, TAF15, TAF5L, TAFA4, TAGLN3, TBC1D1, TBC1D16, TBC1D8, TBX3, TCEAL3, TCERG1L, TCF12, TCF7, TCF7L1, TEFM, TEK, TENM4, TENT5A, TENT5B, TERF1, TET1, TFAP2A, TFPI, THEM5, THEMIS2, THNSL1, THSD4, THSD7A, THY1, TIAM1, TIGD1, TIMP3, TJP2, TLCD3A, TLCD4, TLK1, TLL2, TLR3, TMEM11, TMEM116, TMEM131L, TMEM132B, TMEM132E, TMEM135, TMEM158, TMEM178A, TMEM200A, TMEM266, TMEM38B, TMEM41B, TMEM43, TMEM59L, TMEM63A, TMEM74, TMEM88, TMPRSS2, TNC, TNFRSF25, TNFRSF8, TNFSF11, TNS3, TOB1, TOX, TOX2, TOX3, TPM4, TPRA1, TPTE, TRAF4, TRAPPC10, TRH, TRIB2, TRIM14, TRIM45, TRIO, TRPM3, TRPS1, TSHZ1, TSPAN12, TSPAN18, TSPYL2, TSR1, TTC13, TTC39C, TUBA4A, TUFT1, TYMS, UNC5D, URGCP, USP25, USP36, UST, VASN, VAT1, VAV3, VAX2, VCL, VENTX, VEPH1, VIM, VPS13A, VPS37B, VSNL1, WDFY1, WDR44, WDR86, WDR90, WFIKKN1, WNT3, WNT5A, WNT5B, YAF2, ZBTB3, ZC3H12C, ZCCHC10, ZFAND3, ZFHX3, ZFP69B, ZFR2, ZIC2, ZKSCAN7, ZMIZ1, ZNF101, ZNF141, ZNF26, ZNF281, ZNF367, ZNF398, ZNF436, ZNF488, ZNF503, ZNF639, ZNF703, ZSCAN10, ZSCAN2

Column: 1476-4598-6-57-S1.xls-TableS4-Unnamed_12
Genes (170): ADA, ADM, ALG13, ANKRD6, AP1M2, ARAP3, ASL, ASPH, ATP5PF, B3GALT5, CA12, CACNA2D3, CALML4, CARD10, CCDC186, CCL2, CCND1, CCNG2, CD58, CDC14B, CHST4, CHST6, CNTNAP2, CPLX2, CYP1A1, CYP1B1, DCAF7, DCX, DEPTOR, DIAPH2, DISP1, DLGAP1, DLK1, DMRT1, DNAJC1, DUSP10, EMILIN2, EMP3, ENPP1, EPAS1, EPB41L4A, ERCC4, EVA1C, FAM110B, FAM124B, FLRT2, FLT1, FOS, FOXD3, FOXN4, FOXP1, FST, FXN, GABBR2, GALNT6, GCNT2, GPC6, HAS3, HLA-DPB1, HOXA5, HOXB13, HOXB5, HOXC4, ICAM1, INHBB, IQGAP2, IRS1, KAT2B, KCNJ4, KCTD12, KCTD20, KIF21B, KLF7, KLHL24, KLHL7, L1TD1, LIPT1, LNX1, LPAR3, MAP3K5, MARCKS, MARVELD2, MCEE, MCOLN3, MDN1, MEIS1, MEX3B, MRPS6, MSX2, MTAP, NFIA, NHSL1, NODAL, NPTX2, NR5A2, NR6A1, NRP1, OTUD7B, PABIR1, PAPPA, PBX1, PCDH17, PCDHAC2, PDGFA, PDLIM2, PDLIM4, PDZD2, PHACTR2, PHLDA1, PHLDA2, PLXND1, PMP22, PPFIBP2, PRAC2, PRIMA1, PRKCH, PRSS23, PTGIS, PTGR3, PTPRU, PTPRZ1, PURA, PYCR2, RAB31, RARB, RBP1, REC8, RET, RFTN1, RHPN2, RIPOR3, RTN4R, RUNX3, SALL1, SAMD4A, SCN4B, SERINC5, SLC12A8, SLC16A5, SLC22A23, SLC39A14, SOX4, SP5, SPRY4, SSPN, SUSD3, SYN2, TBC1D8, TBX3, TCHP, TEK, TENT5B, TIMM44, TIMP4, TNFAIP8, TNFRSF8, TOX3, TRAF5, TSHZ1, USP25, VAX2, VSNL1, WNK1, WNT3, WSB1, ZBTB3, ZFHX3, ZFP69B, ZNF567, ZNF703

Column: 1476-4598-6-57-S1.xls-TableS5-Unnamed_12
Genes (237): ACTR2, AHCTF1, ALMS1, ANP32A, ARID2, ARNT, ASPM, ATF2, ATL2, ATP1B1, ATP5PF, ATP6V1A, ATP6V1C1, ATRX, B3GAT3, BACE1, BACH1, BBX, BCKDHB, BFAR, BLTP2, C18orf54, C1orf174, CAB39, CACNA2D1, CANX, CARNMT1, CAVIN1, CBX4, CCDC18, CCND2, CCNE2, CDC42, CDK2, CDK5R1, CHD4, CHD9, CHST6, CLCN5, CLIC4, CLIP1, CLK4, CNOT4, CNPY3, CRKL, CRLS1, CSMD2, CSNK1G3, CUL3, CUX1, CYB5R4, DBT, DCAF16, DCBLD2, DCUN1D2, DCX, DDX17, DNAJC3, DPYSL4, DSC2, EFNB2, EGFR, EIF2S3, EPB41, ERCC4, ESCO1, EZH2, FAM171B, FAM199X, FCF1, FEM1B, FGD4, FGF12, FILIP1, FNBP1L, FNDC3A, FNIP1, FOXP1, FRS2, FZD10, GABPA, GCNT2, GLS, GNA13, GNB1, GPD2, GSTCD, GTSE1, HECTD1, HERPUD2, HHATL, HNRNPU, HYCC1, IAH1, IBA57, INCENP, ITCH, JAM3, JUN, KATNBL1, KCNMB4, KIF1A, KPNB1, LARS1, LGALS8, LGALSL, LGR4, LIMS1, LMAN1, LPAR3, LPIN1, LPP, LRRC58, LSM14A, MAX, MCOLN3, MDM2, MED18, MIER3, MOB1A, MPHOSPH9, MTAP, N4BP2L2, NAV2, NBEA, NCOA2, NECAP2, NES, NFAT5, NIPAL3, NKTR, NREP, NRIP1, NUFIP1, NUP43, ONECUT1, PAFAH1B1, PALLD, PANK3, PCBP2, PCM1, PCNP, PEG10, PGGT1B, PHLDB2, PKP4, PLEKHA5, POLH, PPIA, PRRC2C, PRSS23, PTBP2, PTBP3, PURG, RAB14, RAB3B, RASSF8, RBAK, RBM4B, RBMS1, RC3H2, RIMKLB, RTN1, RTN3, RUNX1T1, SBK1, SCAMP1, SCD, SCG2, SDE2, SETD2, SF1, SGCB, SGK1, SLC11A2, SLC2A3, SLC39A14, SLC39A9, SLFN13, SLFN5, SMAD2, SMAD3, SMAD5, SNAP23, SNX13, SNX9, SOCS4, SPCS3, SPEN, SPOP, SPTBN1, SRPK1, SRPRB, STK4, STON2, STRAP, STYX, SUN1, TAF15, TAOK1, TAS2R14, TASOR2, TFRC, TGOLN2, TLE1, TM7SF3, TMEM168, TMEM178A, TMOD3, TXNDC15, U2AF1, UBE2W, UFM1, UGCG, UHMK1, USP47, VAPB, VEPH1, VKORC1L1, VMP1, WDFY1, XKR6, XPO7, YKT6, YTHDC1, ZC3H11A, ZDHHC17, ZDHHC21, ZFP91, ZFR, ZNF117, ZNF141, ZNF440, ZNF618, ZNF638, ZNF655, ZNF660
